Paper: PMC9535027
Gene lists read by software from the paper's tables and supplementary files (Rummagene). Names were converted to human gene symbols, whatever the organism studied; row order is not kept.

Column: 41598_2022_Article_21158.nxml--a
Caption: investigated whether age could influence on the mutation frequency in NMIBC and MIBC (Table **2**)  The number of mutations of patients with NMIBC by age subgroup (a) and The number of mutations of patients with MIBC by age subgroup (b)Tumor (n = 13)TERT promoterFGFR3CDKN2ATP53PIK3CA
Genes (5): FGFR3, CDKN2A, TERT, PIK3CA, TP53
